Paper: PMC12206656
Source: Rummagene, which extracts columns of genes from supplementary tables. Genes are given as human symbols even where the study used another organism, and not in the table's order.

Column: fimmu-16-1595852.nxml-Table_1-Protein
Genes (24): ATOX1, ATP7A, ATP7B, CCS, CDKN2A, COX11, COX17, CP, DLAT, DLD, FDX1, GLS, HSPA1A, LIAS, LIPT1, MTF1, PDHA1, PDHB, RYR1, SCO1, SCO2, SLC31A1, SOD1, STEAP1
